Paper: PMC11078953
Source: Rummagene, which extracts columns of genes from supplementary tables. Genes are given as human symbols even where the study used another organism, and not in the table's order.

Column: 41420_2024_1970_MOESM1_ESM.xlsx-Supplementary_Data_5-Gene_name
Genes (8): ACTA2, CD177, CD274, CD44, CD69, HSPA1A, HSPA1B, S100A12
